Paper: PMC6297211
Source: Rummagene, which extracts columns of genes from supplementary tables. Genes are given as human symbols even where the study used another organism, and not in the table's order.

Column: fendo-09-00752.nxml--Gene
Caption: First-Strand Synthesis. Real-Time PCR was performed with gene-specific TaqMan primers (Applied Biosystems), see Table **2**  UniGene and assay IDs for TaqMan gene expression analyses*IL-1BTNF-aIL-10IL-6NFKB1MCP-1BDNFIGF-1
Genes (6): BDNF, CCL2, IL10, IL6, NFKB1, TNF
